Paper: PMC12450308
Gene lists read by software from the paper's tables and supplementary files (Rummagene). Names were converted to human gene symbols, whatever the organism studied; row order is not kept.

Column: v1.xml-Table_1-Regulator
Genes (15): YTHDC1, RBM15, ZC3H13, CBLL1, ALKBH5, METTL14, METTL16, VIRMA, YTHDF2, YTHDF1, WTAP, METTL3, FTO, YTHDC2, YTHDF3

Column: v1.xml-Table_2-Gene
Genes (10): ZC3H13, YTHDF3, METTL14, YTHDF1, METTL16, ALKBH5, YTHDF2, METTL3, FTO, YTHDC2
